Source: Rummagene, which extracts columns of genes from supplementary tables. Genes are given as human symbols even where the study used another organism, and not in the table's order.

Genes (11): TRAK1, FAN1, TSPAN8, HSPH1, TASP1, ASPM, ARHGAP29, CEP89, DDX20, GOLGA6L2, KRTAP9-1
Column: v1.xml-Table_1-Genes

Paper: PMC5388577
